Source: Rummagene, which extracts columns of genes from supplementary tables. Genes are given as human symbols even where the study used another organism, and not in the table's order.

Genes (9): IL3 IL6 IL9 IL10 CALCA IL2 CCL2 IL17A IL4
Column: nutrients-14-05311.pdf-4-Inflammatory_Cytokines_pg_mL

Paper: PMC9788567
